Paper: PMC10613300
Gene lists read by software from the paper's tables and supplementary files (Rummagene). Names were converted to human gene symbols, whatever the organism studied; row order is not kept.

Column: 42003_2023_5489_MOESM6_ESM.xlsx-MFS-NSPs-Symol
Caption: protein interactome42, with sizes of the complexes between 167 and 1422 residues (Supplementary Data **3**)  Supplementary Data 3
Genes (40): SLC15A1, SLC15A2, SLC15A3, SLC15A4, SLC16A1, SLC16A10, SLC16A11, SLC16A12, SLC16A13, SLC16A14, SLC16A2, SLC16A3, SLC16A4, SLC16A5, SLC16A6, SLC16A7, SLC16A8, SLC16A9, SLC17A3, SLC17A7, SLC17A9, SLC18A1, SLC18A2, SLC18A3, SLC18B1, SLC19A1, SLC19A2, SLC19A3, SLC22A1, SLC22A10, SLC22A11, SLC22A12, SLC22A13, SLC22A14, SLC22A15, SLC22A16, SLC22A17, SLC22A23, SLC22A24, SLC67A1

Column: 42003_2023_5489_MOESM6_ESM.xlsx-MFS-NSPs-Name
Caption: protein interactome42, with sizes of the complexes between 167 and 1422 residues (Supplementary Data **3**)  Supplementary Data 3
Genes (41): HFM1, SLC15A1, SLC15A2, SLC15A3, SLC15A4, SLC16A1, SLC16A10, SLC16A11, SLC16A12, SLC16A13, SLC16A14, SLC16A2, SLC16A3, SLC16A4, SLC16A5, SLC16A6, SLC16A7, SLC16A8, SLC16A9, SLC17A3, SLC17A7, SLC17A9, SLC18A1, SLC18A2, SLC18A3, SLC18B1, SLC19A1, SLC19A2, SLC19A3, SLC22A1, SLC22A10, SLC22A11, SLC22A12, SLC22A13, SLC22A14, SLC22A15, SLC22A16, SLC22A17, SLC22A23, SLC22A24, SLC67A1
